Paper: PMC6411969
Gene lists read by software from the paper's tables and supplementary files (Rummagene). Names were converted to human gene symbols, whatever the organism studied; row order is not kept.

Column: 41598_2019_Article_41022.nxml--Gene
Caption: previous section, and following a search for them in the ClinVar archive of NCBI (https://www.ncbi.nlm.nih.gov/clinvar)**2**  Rare disease causing variants, reported as Pathogenic in ClinVar database, increased in allele frequency in at least one Cilento isolateTSIACADSBMYO15AADA2BCHECPT2NOTCH3ZEB1SEC. 23BHBDSYNE1CFTRZNF469AIPL1RPGRIP1STRA6WNT10ARSPH1ABCC6F5FAH
Genes (19): CFTR, AIPL1, ACADSB, ADA2, ABCC6, BCHE, SYNE1, ZEB1, RPGRIP1, RSPH1, MYO15A, ZNF469, CPT2, WNT10A, NOTCH3, F5, FAH, STRA6, HBD
